Paper: PMC6341757
Gene lists read by software from the paper's tables and supplementary files (Rummagene). Names were converted to human gene symbols, whatever the organism studied; row order is not kept.

Column: 12014_2019_Article_9223.nxml--Gene_name
Caption: Expression of **1**  Differentially expressed proteins of interest detected by 2D-DIGE that were chosen for evaluation by immunohistochemistryLTBP3HLABADAMTS2RECKWNT5A14-3-3-βSRPXNME2MRLC 3JAG2
Genes (8): NME2, RECK, HLA-B, WNT5A, LTBP3, ADAMTS2, SRPX, JAG2
